Paper: PMC7657020 (part 1 of 2)
Source: Rummagene, which extracts columns of genes from supplementary tables. Genes are given as human symbols even where the study used another organism, and not in the table's order.

Column: main.nxml--Host_Protein
Caption: infection. We show that 299 candidates (associated with cytokine signaling) interact with SARS-CoV-2 proteins (**Supplementary Table 3**)  Degree centrality analysis of proteins associated with complement and coagulation cascadeKNG1C3FGGFGAPLGSERPINC1F2FGBPROCF5C4AF3SERPINE1F8F10SERPINA1THBDCD59ITGAMVTN
Genes (20): C3 C4A CD59 F10 F2 F3 F5 F8 FGA FGB FGG ITGAM KNG1 PLG PROC SERPINA1 SERPINC1 SERPINE1 THBD VTN

Column: mmc2.xlsx-Sheet1-Homologous_Protein_Gene_name
Caption: Supplementary data 2
Genes (2064): A2M AARS1 ABCB1 ABCB8 ABCC8 ABCD4 ABCG2 ABI2 ABRAXAS2 ACAD8 ACADM ACADS ACADSB ACADVL ACAP1 ACBD3 ACBD5 ACBD6 ACE2 ACER3 ACHE ACTB ACTG1 ACTN2 ACTN4 ACTR5 ACTR6 ACTR8 ADCYAP1 ADH4 ADM ADM2 ADORA1 ADORA2A ADRB2 ADRM1 ADSS2 AFDN AFF4 AGER AGT AGTR1 AGTR2 AGXT AHSP AICDA AIMP1 AIMP2 AIP AIPL1 AKAP5 AKT1S1 ALB ALPK1 AMBP AMER1 AMOT ANAPC1 ANAPC10 ANAPC11 ANAPC13 ANAPC15 ANAPC16 ANAPC2 ANAPC4 ANAPC5 ANAPC7 ANK1 ANKS1A ANLN ANPEP AP1B1 AP1S1 AP1S3 AP2B1 AP3D1 AP4B1 APAF1 APBB1IP APC APLP1 APLP2 APOA1 APOA4 APOC1 APP APPL1 AQR AR ARF1 ARF6 ARFGEF1 ARFIP2 ARHGEF25 ARHGEF4 ARL1 ARNT ASF1A ASF1B ASH1L ASH2L ASNS ASPH ASPSCR1 ASTN2 ATAD2 ATF2 ATF4 ATG12 ATG16L1 ATG3 ATG5 ATL1 ATL3 ATM ATP2B1 ATR ATRIP ATRX AXL AZI2 AZU1 B2M BABAM1 BAG1 BAG5 BAG6 BAIAP2 BAK1 BARD1 BAX BAZ1A BAZ1B BAZ2A BAZ2B BBC3 BCAP29 BCAP31 BCAR1 BCAS2 BCL2 BCL2A1 BCL2L1 BCL2L11 BCL2L2 BCL9 BECN1 BEND3 BICD2 BID BIN1 BIN2 BIRC3 BIRC5 BLM BNIP3 BPTF BRAF BRCA1 BRCA2 BRCC3 BRD1 BRD2 BRD3 BRD4 BRD7 BRD9 BRDT BRF2 BRK1 BRMS1 BROX BRPF1 BRWD1 BSCL2 BST2 BTN3A1 BTN3A3 BUB1 BUB1B BUD13 BUD31 BYSL C1R C1S C2 C3 C4BPA C5 C5AR1 C6 CAB39 CACNA1C CACNG2 CADM1 CALB1 CALCA CALCOCO2 CALCR CALCRL CALM1 CALM2 CALR CAMKK2 CAMKMT CAMP CAMSAP1 CAND1 CARD9 CARM1 CASC3 CASK CASP2 CASP8 CASP8AP2 CASP9 CBL CBLB CBLC CBLN1 CBY1 CCDC90B CCM2 CCNA2 CCNC CCND1 CCNDBP1 CCNH CCR2 CCR5 CCR7 CCR9 CCT2 CCT3 CCT4 CCT5 CCT6A CCT7 CCT8 CD247 CD3D CD3E CD3G CD4 CD40 CD81 CDC16 CDC20 CDC23 CDC25C CDC26 CDC27 CDC37 CDC40 CDC42 CDC5L CDC6 CDCA7L CDCA8 CDH23 CDK2 CDK2AP2 CDK4 CDK7 CDK8 CDO1 CDT1 CEACAM1 CEACAM3 CEBPB CECR2 CENPA CENPC CENPE CENPN CENPS CENPX CEP104 CEP135 CEP152 CEP55 CEP57 CEP63 CEP85 CETN2 CFB CFD CFH CFI CFTR CHD1 CHD4 CHEK1 CHKB CHMP1A CHMP1B CHMP2B CHMP3 CHMP4B CHMP5 CHMP6 CHRM2 CHRM4 CHRNA3 CHRNA4 CHRNB2 CHRNB4 CHUK CIAPIN1 CIB1 CIP2A CLASP2 CLC CLCN1 CLDN4 CLINT1 CLPP CMA1 CMTR1 CNGA3 CNOT1 CNOT7 CNR1 CNTF COL15A1 COL18A1 COL9A1 COLQ COMP COMT COMTD1 COPS2 COPS3 COPS4 COPS5 COPS6 COPS7A COPS7B COPS8 COPZ1 COQ8A COX4I1 COX5A COX5B COX6A1 COX6B1 COX6C COX7A2 COX7B COX7C COX8A COXFA4 CPLX1 CPSF6 CRBN CREB1 CREBBP CREG1 CRH CRHR1 CRNKL1 CRYM CRYZ CSF2RB CSNK2A1 CTH CTNNA1 CTNNB1 CTNNBIP1 CTNNBL1 CTR9 CTRC CTSG CUBN CUL1 CUL2 CUL3 CUL4A CUL4B CWC15 CWC22 CWC27 CWF19L2 CX3CL1 CXADR CXCR4 CYB5R4 CYBRD1 CYFIP1 CYGB CYP11B1 CYP11B2 CYP17A1 CYP1A2 CYP2A6 CYP2C19 CYP2C8 CYP2C9 CYP2D6 CYP2E1 CYP3A4 CYP3A5 CYP46A1 CYP51A1 CYTH1 CYTH2 DAXX DBI DCAF1 DCD DCLRE1A DCLRE1B DCLRE1C DCTN1 DCTN5 DCUN1D1 DDB1 DDB2 DDR1 DDX1 DDX10 DDX18 DDX19B DDX20 DDX23 DDX25 DDX39B DDX3X DDX41 DDX47 DDX5 DDX52 DDX53 DDX6 DECR1 DEK DENND1A DEPDC5 DGCR8 DHX15 DHX16 DHX8 DHX9 DIABLO DICER1 DIMT1 DIS3 DLAT DLC1 DLG1 DMC1 DMD DMPK DNAH7 DNAJB1 DNAJB12 DNAJB2 DNAJC2 DNAJC3 DNM1 DNM1L DNMT1 DNMT3A DNMT3L DNTTIP1 DOCK2 DOCK9 DOHH DOT1L DPAGT1 DPP3 DPP4 DPY30 DR1 DRAP1 DRC9 DRD2 DRD3 DRD4 DROSHA DSN1 DSP DST DUS2 DYNC1H1 DYNC1I2 DYNC1LI2 DYNC2H1 DYNC2I1 DYNC2I2 DYNC2LI1 DYNLL1 DYNLL2 DYNLRB1 E2F1 E2F4 E2F5 ECH1 ECHS1 ECI2 EDA EDC3 EDN1 EDN3 EDNRB EEA1 EEF1D EEF1E1 EEF2K EFTUD2 EGFR EIF1 EIF1AX EIF2AK3 EIF2B1 EIF2B2 EIF2B3 EIF2B4 EIF2B5 EIF2D EIF2S1 EIF2S2 EIF2S3 EIF3A EIF3B EIF3C EIF3E EIF3F EIF3G EIF3H EIF3K EIF3L EIF3M EIF4A1 EIF4A2 EIF4A3 EIF4ENIF1 EIF4G1 EIF5A ELANE ELL2 ELMO1 ELMO2 ELOB ELOC EML2 ENDOV ENG ENPEP ENY2 EP300 EPAS1 EPB41 EPB41L3 EPHA1 EPHA2 EPN1 EPOR EPRS1 ERAP1 ERAP2 ERBB2 ERBB3 ERBB4 ERCC2 ERCC3 ERCC6 ERCC6L ERI1 ERVFRD-1 ESR1 ESR2 ESRRG ETF1 ETFA ETFB ETV6 EXD2 EXOG EXOSC1 EXOSC10 EXOSC2 EXOSC3 EXOSC4 EXOSC5 EXOSC6 EXOSC7 EXOSC8 EXOSC9 EZR F10 F11 F12 F2 F2R F2RL1 F2RL3 F3 F5 F7 F9 FADD FAN1 FANCM FASN FAU FBL FBXL2 FBXO31 FBXO4 FBXO5 FCGRT FCHO2 FES FFAR1 FGA FGB FGF12 FGF13 FGG FHOD1 FICD FIS1 FKBP4 FKBP5 FKBP8 FLNA FLNB FLT1 FN1 FNBP1 FNTA FNTB FOS FOSB FOXO1 FOXO3 FRMPD1 FRMPD4 FTH1 FUS FXN FXYD1 FZD8 FZR1 GAA GAB2 GABBR1 GABBR2 GABRA1 GABRB2 GABRB3 GABRG2 GAD1 GADD45GIP1 GALK1 GAMT GARS1 GAS6 GATA1 GATAD2A GBP1 GC GCC2 GCDH GCG GCGR GDAP2 GDF15 GET4 GFAP GFER GFRA2 GGA1 GGA3 GGPS1 GHR GHRH GINS1 GINS2 GINS3 GINS4 GJB2 GLCE GLE1 GLI1 GLMN GLP1R GMDS GMIP GMNN GNAI1 GNAS GNB1 GNE GNG2 GNMT GNPDA1 GOLGA4 GP1BA GPS1 GPS2 GPSM2 GRID2 GRK2 GRK4 GRM1 GRM5 GSDMB GSPT1 GSTA1 GSTA3 GSTA4 GSTO1 GSTP1 GTF2A1 GTF2A2 GTF2B GTF2E1 GTF2E2 GTF2F1 GTF2F2 GTF2H1 GTF2H2 GTF2H3 GTF2H4 GTF2H5 GYPA GZMA GZMB GZMH GZMK GZMM H2AC11 H2AC18 H2AC4 H2AC6 H2BC11 H2BC18 H3-3A H3-4 H3-5 H3C1 H3C15 HAAO HADHA HADHB HARS1 HBA1 HBB HBD HBE1 HBG1 HBG2 HBZ HCFC1 HCN1 HCN2 HCN4 HCRTR1 HCRTR2 HDAC2 HDAC4 HDAC6 HEBP2 HEG1 HEMK2 HENMT1 HERC1 HEXIM1 HGF HGFAC HGS HIBCH HIF1AN HIGD1B HIKESHI HIP1 HIP1R HLA-A HLA-B HLA-DRA HLA-E HMGB1 HNMT HOMER3 HP HPCA HPN HRAS HRH1 HRK HSBP1 HSD11B1 HSD17B1 HSD17B14 HSP90AA1 HSP90AB1 HSPA1A HSPA1B HSPA2 HSPA5 HSPA8 HSPA9 HSPB6 HSPBP1 HSPH1 HTR1B HTR2A HTR2B HTR2C HTRA1 HTRA2 HTRA3 HTT HUWE1 HVCN1 HYAL1 HYCC1 HYPK IAPP ICAM1 IDH1 IDH2 IDH3A IDH3B IFFO1 IFIH1 IFIT1 IFIT2 IFIT3 IFIT5 IFNA2 IFNAR1 IFNAR2 IFNB1 IFNLR1 IGHMBP2 IK IKBKB IKBKG IL10 IL10RA IL11 IL12A IL12B IL15 IL15RA IL1B IL1R1 IL1RAP IL23A IL2RB IL2RG IL6ST ILK IMPA1 INCENP ING4 INMT INO80 INO80B INS INSC INSM1 INSR IPO13 IPO4 IPO9 IQSEC1 IQSEC2 IRF3 ISCU IST1 ISY1 ITGA1 ITGA2B ITGA4 ITGAL ITGB1 ITGB2 ITGB3 ITSN1 IVD IWS1 IYD JAK1 JMJD1C JUN JUND JUP KAT2A KAT2B KAT8 KCNE2 KCNH2 KCNIP1 KCNJ11 KCNK3 KCNK4 KCNK9 KCNN2 KCNN4 KCNQ1 KDM1A KDM5A KDR KEAP1 KHDRBS1 KIF11 KIF18A KIF1A KIF21A KIF2A KIF2C KIF5B KIN KLC1 KLC2 KLHL11 KLHL3 KLHL7 KLK1 KLK10 KLK2 KLK3 KLK4 KLK5 KLK6 KLK7 KLK8 KLKB1 KLRC2 KMT2A KMT2C KNG1 KNL1 KPNA2 KPNB1 KRAS KREMEN1 KRIT1 KRT1 KRT10 KRT14 KRT5 KRT7 KSR1 LAMA5 LAMB1 LAMC1 LAMP3 LAMTOR1 LAMTOR2 LAMTOR3 LAMTOR4 LARP1 LATS1 LATS2 LCMT1 LEO1 LGALS1 LGALS13 LGALS3 LGALS4 LGALS7 LGALS8 LGALS9 LGALSL LIG3 LIG4 LIN52 LIN7C LIN9 LMAN1 LMNA LMNB1 LMNB2 LNPEP LPAR1 LRPAP1 LRRC4 LRRC8A LRRFIP1 LRRK2 LSM2 LSM3 LSM4 LSM5 LSM6 LSM7 LSM8 LTA4H LTC4S LTF LTV1 LYRM4 MACF1 MACROD1 MACROD2 MACROH2A1 MACROH2A2 MAD1L1 MAD2L1 MAD2L1BP MAD2L2 MADCAM1 MAFA MAGOH MAGOHB MALSU1 MAML1 MAP1LC3B MAP3K2 MAP3K3 MAP3K5 MAP4K3 MAPK8IP1 MAPK8IP3 MAPKAP1 MAPRE1 MAPRE3 MAPT MARK1 MARS1 MARVELD2 MASP1 MASP2 MAVS MAX MB MBD2 MCFD2 MCL1 MCM2 MCM3AP MCM6 MCOLN1 MCOLN3 MCU MECR MED1 MED15 MEFV MEMO1 MEN1 MET METTL16 METTL18 METTL21A METTL21C MFAP1 MFN1 MICAL1 MICAL2 MICAL3 MICU2 MIEF1 MIS12 MITD1 MITF MLF1 MLLT10 MLST8 MME MMP14 MMUT MNAT1 MNDA MOB1A MOB4 MORC2 MPHOSPH6 MPP7 MR1 MRI1 MRPL10 MRPL11 MRPL13 MRPL14 MRPL15 MRPL16 MRPL17 MRPL18 MRPL19 MRPL2 MRPL20 MRPL21 MRPL22 MRPL23 MRPL24 MRPL27 MRPL28 MRPL3 MRPL30 MRPL32 MRPL33 MRPL34 MRPL35 MRPL36 MRPL37 MRPL38 MRPL39 MRPL4 MRPL40 MRPL41 MRPL42 MRPL43 MRPL44 MRPL45 MRPL46 MRPL47 MRPL48 MRPL49 MRPL50 MRPL51 MRPL52 MRPL53 MRPL54 MRPL55 MRPL57 MRPL58 MRPL9 MRPS18A MRPS30 MSH2 MSH6 MSL1 MSL2 MSN MST1 MST1R MT-CO1 MT-CO2 MT-CO3 MT-ND1 MT-ND2 MT-ND3 MT-ND4 MT-ND5 MT-ND6 MTERF4 MTHFR MTHFS MTIF3 MTMR2 MTNR1A MTNR1B MTOR MTREX MUC2 MUTYH MX2 MXD1 MYBL2 MYBPC3 MYC MYCBP MYH10 MYH14 MYH7 MYL2 MYL3 MYO10 MYO1C MYO3A MYO7A NAA10 NAA15 NAA40 NAE1 NANP NBEA NBN NCAPG NCAPH NCKAP1 NCKIPSD NCOA1 NCOA2 NCOR1 NCOR2 NCSTN NDC80 NDUFA1 NDUFA10 NDUFA11 NDUFA12 NDUFA13 NDUFA2 NDUFA3 NDUFA5 NDUFA6 NDUFA7 NDUFA8 NDUFA9 NDUFAB1 NDUFB1 NDUFB10 NDUFB11 NDUFB2 NDUFB3 NDUFB4 NDUFB5 NDUFB6 NDUFB7 NDUFB8 NDUFB9 NDUFC2 NDUFS1 NDUFS2 NDUFS3 NDUFS4 NDUFS5 NDUFS6 NDUFS7 NDUFS8 NDUFV1 NDUFV2 NDUFV3 NEDD8 NEK2 NELFA NELFB NELFCD NELFE NF2 NFATC1 NFATC2 NFRKB NFS1 NFYA NFYB NFYC NGB NHEJ1 NHERF1 NHERF2 NHLRC2 NMRAL1 NNMT NOB1 NONO NOS2 NOTCH1 NPHP1 NPL NPRL2 NPRL3 NPTN NPY1R NR1D2 NR1H2 NR1H3 NR1H4 NR1I2 NR1I3 NR3C1 NR3C2 NR4A2 NR5A2 NRDE2 NRTN NSL1 NSUN4 NSUN5 NSUN6 NT5C2 NT5C3A NTMT1 NTRK1 NTS NTSR1 NUCB1 NUF2 NUMA1 NUP107 NUP133 NUP155 NUP188 NUP205 NUP214 NUP42 NUP54 NUP58 NUP62 NUP93 NUP98 NVL OARD1 OBSCN OBSL1 OGT OPRD1 OPRK1 OPRL1 OPTN ORAI1 ORC1 ORC2 ORC3 ORC4 ORC5 ORC6 OST4 OTUB1 P2RX3 P2RY12 P4HA1 P4HB PABPC1 PACSIN1 PACSIN2 PAF1 PALS1 PANK1 PANK3 PARG PARN PARP1 PARP14 PARP15 PARP2 PARP9 PARVA PATJ PATL1 PAWR PBRM1 PCIF1 PCMT1 PCP4 PDCD10 PDCD4 PDCD6IP PDE2A PDE4B PDE4D PDE9A PDGFRB PDIA3 PDK1 PDPN PDS5B PENK PEX19 PEX3 PEX5 PFDN1 PFDN2 PFDN4 PFDN5 PFDN6 PGD PHB2 PHF12 PHF5A PHIP PI3 PI4K2A PI4K2B PI4KA PI4KB PIH1D1 PIK3C3 PIK3CA PIK3CD PIK3CG PIK3R1 PIR PKD1 PKD2 PKD2L1 PKIA PKLR PKMYT1 PKN1 PLA2G10 PLA2G1B PLAA PLAT PLAU PLEC PLEKHM2 PLG PLK4 PLRG1 PMF1 PNMT PNO1 POGZ POLA1 POLA2 POLB POLE POLE2 POLG POLG2 POLL POLN POLQ POLR2A POLR2B POLR2C POLR2D POLR2E POLR2F POLR2G POLR2H POLR2I POLR2J POLR2K POLR2L POLR2M POLRMT POMC POP1 POP4 POP5 POP7 PPARG PPARGC1A PPFIA2 PPFIBP2 PPIE PPIH PPIL1 PPIP5K2 PPME1 PPP1R12A PPP2CA PPP2R1A PPP2R2A PPP2R3B PPP2R5C PPP3CA PPP3R1 PPP5C PRIM1 PRIM2 PRKAA1 PRKAA2 PRKAB1 PRKAB2 PRKACA PRKAG1 PRKAR2A PRKCE PRKG1 PRKRIP1 PRLR PRMT1 PRMT3 PRMT5 PRMT6 PRMT9 PROC PROCR PROZ PRPF19 PRPF3 PRPF31 PRPF38A PRPF4 PRPF6 PRPF8 PRSS1 PRSS3 PRSS8 PRTN3 PSAP PSEN1 PSIP1 PSMA1 PSMA2 PSMA3 PSMA4 PSMA5 PSMA6 PSMA7 PSMB1 PSMB10 PSMB2 PSMB3 PSMB4 PSMB5 PSMB6 PSMB7 PSMB8 PSMB9 PSMC1 PSMC2 PSMC3 PSMC4 PSMC5 PSMC6 PSMD1 PSMD10 PSMD11 PSMD12 PSMD13 PSMD14 PSMD2 PSMD3 PSMD4 PSMD6 PSMD7 PSMD8 PSME1 PSME4 PSPC1 PTAR1 PTGDR2 PTGER3 PTGER4 PTGES PTGIS PTGR2 PTGR3 PTH PTH1R PTPRM PUM3 PUS7 PYCR1 QARS1 RAB10 RAB11A RAB11B RAB11FIP1 RAB11FIP2 RAB11FIP3 RAB14 RAB1B RAB25 RAB35 RAB3IL1 RAB3IP RAB4A RAB5A RAB5C RAB6A RAB7A RAB8A RABEP1 RABGEF1 RABGGTB RAC1 RACK1 RAD50 RAD51 RAE1 RAF1 RALBP1 RAMP1 RAMP2 RAN RANBP9 RAP1B RAP1GAP RAP1GDS1 RAP2B RARA RARB RARS1 RASA1 RASGRP1 RASGRP2 RASGRP4 RASSF1 RASSF5 RB1 RBBP5 RBBP8 RBL1 RBL2 RBM22 RBM25 RBM8A RBMX2 RBPJ RBPMS RBSN RBX1 RCC1 RCOR1 RCOR3 RECQL RECQL4 RECQL5 RELA REST RET REXO2 RFPL4A RHO RHOA RICTOR RIGI RILP RIOK1 RIOK2 RIPK1 RMI1 RND3 RNF113A RNF168 RNF25 RNF31 RNF8 RNMT ROBO2 ROCK1 ROGDI RORC RPAP3 RPL41 RPP14 RPP21 RPP25 RPP30 RPP38 RPP40 RPRD1B RPS10 RPS11 RPS12 RPS13 RPS14 RPS15 RPS15A RPS16 RPS17 RPS18 RPS19 RPS2 RPS20 RPS21 RPS23 RPS24 RPS25 RPS26 RPS27 RPS27A RPS28 RPS29 RPS3 RPS3A RPS4X RPS4Y1 RPS5 RPS6 RPS7 RPS8 RPS9 RPSA RPTOR RRAGA RRAGC RRP8 RTF1 RUNX1T1 RUSC2 RUVBL1 RUVBL2 RXRA RXRB S1PR1 SAA1 SACS SAMHD1 SART1 SAT1 SAV1 SBDS SCN1B SCN2A SCN2B SCN4A SCN5A SCOC SCP2 SDC2 SEC22B SEC23A SEC24A SEM1 SEPSECS SERPINA1 SERPINA10 SERPINC1 SERPIND1 SERPINE1 SERPINE2 SETD2 SF3A1 SF3A2 SF3A3 SF3B1 SF3B2 SF3B3 SF3B4 SF3B5 SF3B6 SFN SFPQ SGO1 SGTA SH2D3C SH3BP5 SH3GL2 SH3GL3 SH3KBP1 SHBG SHMT2 SHROOM2 SIKE1 SIRT7 SKA1 SKA2 SKA3 SKIC8 SKP1 SLBP SLC4A1 SLC6A4 SLMAP SLPI SLU7 SMAD1 SMARCA2 SMARCA4 SMARCA5 SMARCAD1 SMDT1 SMG6 SMG7 SMO SMS SMU1 SMYD2 SMYD3 SNAI1 SNAP23 SNAP25 SNAP29 SNCA SNCAIP SNIP1 SNRNP200 SNRNP40 SNRPA1 SNRPB SNRPB2 SNRPD1 SNRPD2 SNRPD3 SNRPE SNRPF SNRPG SNU13 SNW1 SNX1 SNX16 SNX9 SOD2 SORT1 SOS1 SP100 SPAG9 SPART SPC24 SPC25 SPINK1 SPINT1 SPINT2 SPOP SPR SPRY2 SPRY4 SPSB1 SPSB4 SPTA1 SPTAN1 SPTB SPTBN1 SPTY2D1 SQLE SRA1 SRC SRCAP SREBF1 SREBF2 SRGAP2 SRM SRP68 SRP72 SRPK1 SRRM1 SRRM2 SRSF1 SSU72 ST14 STAM STAR STAT1 STAT3 STAT5B STAT6 STIL STIM1 STIP1 STK10 STK11 STK26 STK3 STK38L STK4 STMN4 STRADA STRN3 STS STUB1 STX12 STX17 STX6 SUPT16H SUPT4H1 SUPT5H SUPT6H SUPV3L1 SYAP1 SYCP1 SYF2 SYK SYMPK SYT1 SYTL2 TAB1 TAC1 TACC3 TAF1 TAF10 TAF11 TAF12 TAF13 TAF1L TAF2 TAF3 TAF4 TAF5 TAF6 TAF7 TAF8 TAF9 TANK TAP1 TAP2 TAPBP TARBP2 TAX1BP1 TBC1D7 TBCC TBK1 TBP TCEA1 TCF12 TCF7L2 TCP1 TEF TEFM TERF1 TERF2 TERF2IP TERT TEX14 TF TFB1M TFB2M TFDP1 TFPI TFPI2 TFRC TGS1 TH THAP11 THBD THBS1 THBS2 THRA THRB TIAM1 TICAM1 TIMM10 TIMM9 TINF2 TIPE2 TK1 TLE1 TLN1 TLR3 TLR4 TMEM141 TMPRSS15 TNFRSF4 TNFSF15 TNFSF18 TNIP2 TNNC1 TNNI3 TNNT2 TNPO1 TNPO3 TOB1 TOM1 TOMM20 TONSL TOP1 TOP3A TOR1A TOR1AIP2 TP53 TP53I3 TPCN2 TPM1 TPM3 TPMT TPSAB1 TPSB2 TPT1 TPX2 TRADD TRAF1 TRAF2 TRAF3 TRAP1 TRDMT1 TREX2 TRIM21 TRIM24 TRIM25 TRIM28 TRIM33 TRIM37 TRIM63 TRIM69 TRIM72 TRIP13 TRMT112 TRMT6 TRMT61A TRMT61B TRPA1 TRPC3 TRPC6 TRPM2 TRPM4 TRPV6 TSC1 TSG101 TSN TSNAX TSR1 TTC7B TTK TTN TUBA1A TUBA1B TUBB3 TUBGCP4 TXNL4A TYK2 TYROBP UBA3 UBA5 UBA52 UBB UBC UBE2C UBE2D2 UBE2I UBE2L3 UBE2M UBE2N UBE2V2 UBE3A UBN1 UCHL5 UCN UFM1 UGDH ULK3 UMOD UNC45A UPF1 UPF2 UPF3B USH1C USH1G USO1 USP14 USP25 USP39 USP5 USP7 USP8 UXS1 VAMP2 VAMP8 VASH1 VASH2 VASP VBP1 VCL VCP VCPKMT VDR VEGFA VHL VIM VIPR1 VPS16 VPS25 VPS29 VPS33A VPS35 VPS4B VPS51 VTA1 VTI1B VWF WAPL WASF1 WBP4 WDHD1 WDR5 WDR77 WNT3 WWC1 WWTR1 XAB2 XDH XPA XPC XPO5 XPR1 XRCC1 XRCC4 XRCC5 YAP1 YWHAB YWHAE YWHAG YWHAH YWHAQ YWHAZ ZAP70 ZCCHC8 ZDHHC20 ZMAT2 ZMIZ1 ZMYND11 ZMYND8 ZWILCH

Column: mmc6.xlsx-Transcriptomics-Gene_name
Caption: Supplementary data 6
Genes (83): A2M BDKRB1 BDKRB2 C1QA C1QB C1QC C1R C1S C2 C3 C3AR1 C4A C4B C4BPA C4BPB C5 C5AR1 C6 C7 C8A C8B C8G C9 CD46 CD55 CD59 CFB CFD CFH CFHR1 CFHR3 CFHR4 CFHR5 CFI CLU CPB2 CR1 CR1L CR2 F10 F11 F12 F13A1 F13B F2 F2R F2RL2 F2RL3 F3 F5 F7 F8 F9 FGA FGB FGG ITGAM ITGAX ITGB2 KLKB1 KNG1 MASP1 MASP2 MBL2 PLAT PLAU PLG PROC PROCR PROS1 SERPINA1 SERPINA5 SERPINB2 SERPINC1 SERPIND1 SERPINE1 SERPINF2 SERPING1 TFPI THBD VSIG4 VTN VWF

Column: mmc6.xlsx-Transcriptomics-Ensembl_ID
Caption: Supplementary data 6
Genes (59): A2M C1R C1S C2 C3 C4A C4B C4BPA C4BPB C5 C6 C7 C8A C8B CD46 CD55 CD59 CFB CFD CFH CFHR1 CFHR4 CFHR5 CFI CLU CPB2 F10 F11 F12 F13B F2 F2R F2RL2 F3 F5 F7 F8 FGA FGB FGG KLKB1 KNG1 MASP1 MASP2 MBL2 PLAT PLAU PLG PROC PROS1 SERPINA1 SERPINA5 SERPINC1 SERPIND1 SERPINE1 SERPINF2 SERPING1 TFPI VTN

Column: mmc6.xlsx-Proteomics-Gene_name
Caption: Supplementary data 6
Genes (85): A2M BDKRB1 BDKRB2 C1QA C1QB C1QC C1R C1S C2 C3 C3AR1 C4A C4B C4BPA C4BPB C5 C5AR1 C6 C7 C8A C8B C8G C9 CD46 CD55 CD59 CFB CFD CFH CFHR1 CFHR2 CFHR3 CFHR4 CFHR5 CFI CLU CPB2 CR1 CR1L CR2 F10 F11 F12 F13A1 F13B F2 F2R F2RL2 F2RL3 F3 F5 F7 F8 F9 FGA FGB FGG ITGAM ITGAX ITGB2 KLKB1 KNG1 MASP1 MASP2 MBL2 PLAT PLAU PLAUR PLG PROC PROCR PROS1 SERPINA1 SERPINA5 SERPINB2 SERPINC1 SERPIND1 SERPINE1 SERPINF2 SERPING1 TFPI THBD VSIG4 VTN VWF

Column: mmc5.xlsx-MAPK_signaling_pathway-MAPK1
Caption: Supplementary data 5
Genes (123): AKT1 AKT2 AREG ATF2 ATF4 BRAF CACNA1A CACNA1G CACNB1 CACNB3 CACNG4 CASP3 CDC42 CHUK DAXX DUSP1 DUSP16 DUSP6 ECSIT EGF EGFR EPHA2 ERBB2 ERBB3 FGFR1 FGFR2 FGFR4 FLNA FLNB FLNC FLT1 FLT3 FLT4 FOS GADD45A GADD45G GNA12 GRB2 HRAS HSPA1A HSPA1B HSPA2 HSPA8 IGF1R IKBKB IKBKG IL1RAP IRAK1 KRAS LAMTOR3 MAP2K1 MAP2K2 MAP2K3 MAP2K5 MAP2K6 MAP2K7 MAP3K11 MAP3K12 MAP3K14 MAP3K2 MAP3K20 MAP3K4 MAP3K7 MAP4K1 MAP4K2 MAP4K4 MAPK10 MAPK11 MAPK13 MAPK14 MAPK3 MAPK7 MAPK8 MAPK8IP3 MAPKAPK2 MAPKAPK3 MAPKAPK5 MEF2C MET MKNK1 MKNK2 NF1 NFKB1 NFKB2 NRAS NTRK1 NTRK2 PAK1 PAK2 PDGFRA PLA2G4A PLA2G4C PRKACA PRKCA PTPN5 PTPRR RAC1 RAF1 RAP1A RAP1B RAPGEF2 RASA1 RASGRP1 RASGRP2 RELA RPS6KA1 RPS6KA2 RPS6KA3 RPS6KA4 RPS6KA5 RRAS RRAS2 STK3 STMN1 TAB2 TAOK1 TAOK2 TAOK3 TGFBR1 TGFBR2 TP53 TRADD TRAF6

Column: mmc5.xlsx-c_type_lectin_pathway-AKT1
Caption: Supplementary data 5
Genes (51): AKT2 ARHGEF12 BCL10 BCL3 CALM1 CALM2 CD209 CHUK CLEC4M EGR2 HRAS IKBKB IKBKE IKBKG IRF1 ITPR1 ITPR2 ITPR3 KRAS KSR1 LSP1 MAP3K14 MAPK1 MAPK10 MAPK11 MAPK13 MAPK14 MAPK3 MAPK8 MAPKAPK2 MDM2 NFATC2 NFKB1 NFKB2 NFKBIA NLRP3 NRAS PAK1 PIK3CD PLCG2 PLK3 PRKCD PTPN11 RAF1 RELA RHOA RRAS RRAS2 SRC STAT1 SYK

Column: mmc5.xlsx-Platelet_activation-MAPK3
Caption: Supplementary data 5
Genes (60): ACTB ADCY2 ADCY6 ADCY7 AKT1 AKT2 ARHGEF12 COL1A1 F2 F2R FCGR2A FGA FGB FGG GNA13 GNAI1 GUCY1A2 ITGA2 ITGA2B ITGB1 ITPR1 ITPR2 ITPR3 LYN MAPK1 MAPK11 MAPK13 MAPK14 MYLK NOS3 ORAI1 P2RY12 PIK3CD PIK3CG PLA2G4A PLA2G4C PLCB1 PLCB3 PLCG2 PPP1CA PPP1CB PPP1CC PRKACA PRKCI PRKCZ RAP1A RAP1B RASGRP1 RASGRP2 RHOA ROCK1 ROCK2 SNAP23 SRC STIM1 SYK TBXA2R TLN2 VAMP8 VASP

Column: mmc5.xlsx-PDL1-AKT1
Caption: Supplementary data 5
Genes (46): AKT2 CD4 CHUK CSNK2A1 CSNK2A2 CSNK2B EGF EGFR EML4 FOS HRAS IFNGR1 IFNGR2 IKBKB IKBKG JAK1 JAK2 KRAS MAP2K1 MAP2K2 MAP2K3 MAP2K6 MAPK1 MAPK11 MAPK13 MAPK14 MAPK3 MTOR NFATC2 NFKB1 NFKBIA NFKBIE NRAS PIK3CD PTEN PTPN11 PTPN6 RAF1 RASGRP1 RELA RPS6KB1 STAT1 STAT3 TICAM1 TLR2 TRAF6

Column: mmc5.xlsx-Innate_immune-MAPK1
Caption: Supplementary data 5
Genes (368): ABI1 ABL1 ACAA1 ACLY ACTB ACTR2 ACTR3 ADAM10 AGA ALDOA ANO6 ANPEP ANXA2 AP1M1 AP2A2 APOB APP ARHGAP9 ARPC3 ATF2 ATG12 ATG7 ATP6AP2 ATP6V0A1 ATP6V0B ATP6V0C ATP6V0D1 ATP6V0E2 ATP6V1A ATP6V1B2 ATP6V1D ATP6V1F ATP6V1G1 B2M BAIAP2 BCL10 BIRC3 BST2 C3 C3AR1 C4A C4B C4BPA C5AR1 C9 CAB39 CALM1 CAP1 CAPZA2 CASP4 CASP9 CAT CCR2 CCT2 CCT8 CD209 CD300E CD4 CD46 CD55 CD59 CD63 CD81 CDC42 CDC50A CEACAM1 CFB CFI CHRNB4 CHUK CKAP4 CLEC12A CLEC5A CLU CMTM6 COPB1 COTL1 CPNE1 CPNE3 CR1 CR2 CREBBP CREG1 CSNK2B CTNNB1 CTSA CTSC CTSG CTSL CXCR1 CYB5R3 CYBA CYBB CYFIP2 DBNL DDOST DDX3X DDX41 DGAT1 DHX9 DIAPH1 DNAJC5 DNM1 DNM2 DOCK1 DSG1 DSP DUSP6 DYNC1H1 DYNC1LI1 DYNLL1 ECSIT EEF1A1 ENPP4 ERP44 F2 FCGR2A FGA FGB FGG FGR FOS FPR1 FTL GAA GDI2 GLA GPI GRN GSN GSTP1 GYG1 HEXB HLA-B HLA-C HLA-E HMGB1 HMOX2 HRAS HSP90AA1 HSP90AB1 HSP90B1 HSPA1A HSPA1B HSPA8 HUWE1 IDH1 IFI16 IGF2R IKBKB IKBKE IKBKG ILF2 IMPDH1 IMPDH2 IRAK1 IRAK3 IRF3 ISG15 IST1 ITCH ITGAL ITGAM ITGAV ITGAX ITGB2 ITPR1 ITPR2 ITPR3 JUP KCNAB2 KLRC2 KPNB1 KRT1 LAMP1 LAMTOR3 LGALS3 LGMN LIMK1 LRRFIP1 LYN MAP2K1 MAP2K3 MAP2K6 MAP2K7 MAP3K14 MAP3K7 MAPK10 MAPK11 MAPK13 MAPK14 MAPK3 MAPK7 MAPK8 MAPKAPK2 MAPKAPK3 MAVS MBL2 MEF2C MGST1 MRE11 MUC1 MUC13 MUC16 MUC5B MVP MYH9 MYO10 MYO1C NBEAL2 NCKAP1 NCSTN NEU1 NF2 NFATC2 NFKB1 NFKB2 NFKBIA NLRP3 NLRX1 NME2 NOD1 NOD2 NOS2 NOS3 NRAS PAK1 PAK2 PAK3 PFKL PGM1 PGRMC1 PIGR PIK3C3 PIK3R4 PIN1 PKM PLA2G2A PLAC8 PLAU PLAUR PLCG2 PLD1 PLD3 PLEKHO2 PNP POLR3A PPIA PPP2R1A PPP2R1B PRDX4 PRKACA PRKCD PRKDC PROS1 PSAP PSMA1 PSMA2 PSMA3 PSMA5 PSMA6 PSMA7 PSMB10 PSMB2 PSMB3 PSMB5 PSMB6 PSMB7 PSMB9 PSMC1 PSMC3 PSMC4 PSMC5 PSMD1 PSMD11 PSMD12 PSMD13 PSMD2 PSMD3 PSME1 PSME2 PTAFR PTGES2 PTK2 PTPN11 PTPN6 PTPRJ PYGB RAB10 RAB14 RAB18 RAB3D RAB5B RAB5C RAB6A RAB7A RAC1 RAF1 RAP1A RAP1B RAP2B RASGRP1 RASGRP2 RELA RHOA RIGI RIPK2 ROCK1 RPS27A RPS6KA1 RPS6KA2 RPS6KA3 RPS6KA5 S100A11 S100A7 S100P SERPINA1 SERPINB1 SERPINB3 SERPINB6 SIGIRR SKP1 SLC27A2 SLC2A5 SLC44A2 SNAP23 SNAP29 SOCS1 SPTAN1 STING1 STK10 STOM SYK TAB2 TBK1 TCIRG1 TICAM1 TLR2 TMBIM1 TMC6 TMEM63A TMT1A TOLLIP TOM1 TRAF6 TREM2 TRIM21 TRIM32 TRIM56 TUBB TUBB4B TXK TXNDC5 UBA3 UBA52 UBB UBC UBE2D3 UBR4 VAMP8 VAPA VAV2 VCL VCP VTN WAS WASF3 XRCC6
